Paper: PMC12090480
Source: Rummagene, which extracts columns of genes from supplementary tables. Genes are given as human symbols even where the study used another organism, and not in the table's order.

Column: 40104_2025_Article_1211.nxml-Table_1-Genes
Genes (10): APOC3, ACOT12, APOA1, FASN, LPL, RPL4, FABP2, SLC27A4, APOB, ACSL3
